Paper: PMC7870871
Gene lists read by software from the paper's tables and supplementary files (Rummagene). Names were converted to human gene symbols, whatever the organism studied; row order is not kept.

Column: fimmu-11-609900.nxml--NAME
Caption: genes through 5 different calculation methods, namely, EPC, MCC, DMNC, MNC, and Degree ( **Table 3**)  Genes filtered by Cytoscape software (CytoHubba plugin and MCODE plugin)MT1GMT1HCCL2SPP1MT1FMT1MMT1XMMP7FABP4IL7RCFTRGPC3CXCL6CLIC6KRT7HKDC1CD24AKR1B10SLC12A2
Genes (19): AKR1B10, CCL2, CD24, CFTR, CLIC6, CXCL6, FABP4, GPC3, HKDC1, IL7R, KRT7, MMP7, MT1F, MT1G, MT1H, MT1M, MT1X, SLC12A2, SPP1
